Gene lists read by software from the paper's tables and supplementary files (Rummagene). Names were converted to human gene symbols, whatever the organism studied; row order is not kept.

Genes (98): ACADM, ANKRD13C, AP3B1, BCL10, BIVM, BOLA3, BTF3L4, CCL28, CDKN2A, CHD1L, CHTOP, CIAO2A, CLP1, COPA, CTNNAL1, DERL1, DMRTA1, EID2, EIF2S3, FAM135A, FAXC, FIGNL1, GNG5, GPSM2, GTF2B, HDGF, ILF2, KIF2A, KRTCAP2, KTI12, LRRC40, LYSMD1, MAGEA3, MAGEA6, MAGOH, MAP2K1, MATCAP2, MCL1, MEF2D, MLIP, MORC1, MRPL35, MRPL40, MRPS18C, MT1A, MT1E, MT1F, MT1M, MT1X, MT2A, MTHFS, NDUFAF2, NDUFB6, NME7, OSBPL9, PAGE2, PAGE2B, PAGE5, PIGM, PIGY, PRCC, PRPF3, PTGR1, PYGO2, RCHY1, REEP1, RIOK2, RWDD3, SCNM1, SEC61G, SF3B4, SFT2D1, SH2D2A, SLN, SMC3, SNAP29, SOCS4, SQLE, SRPK3, SSX3, SSX5, SYN1, SZT2, TAGLN2, TARS2, TBCA, THEM4, TM2D1, TMEM147, TMEM40, TMEM67, TRNAU1AP, UFL1, VPS45, VPS72, YY2, ZCCHC9, ZZZ3
Column: aging-16-205809-s002.xls-Table_S1-Supplementary_Table_1_The_differentially_expressed_genes_in_GSE33382_data_set

Genes (84): ABCA7, ADAMTS9, AP4M1, ATL1, BORCS6, BRD3, CAPN5, CARD9, CCDC8, CCND1, CFH, CFLAR, CIBAR2, CLIP2, CNIH3, CNTROB, COG2, CPXM1, CTC1, CYP4F2, DCD, DISC1, DLG4, DLK2, EDARADD, EFEMP2, EPHA4, EPHB4, FMOD, GPR162, HES1, HEXIM2, HOGA1, HTR2A, IFNA17, IGDCC3, INMT, KCNK4, KDM2B, LAMB2, MAP6, MTARC2, MTR, NAGLU, NPDC1, NRXN2, NSL1, NVL, OR5AK2, OR5B17, P3H3, PALM, PEX11G, PHC1, PLEKHA8, PLXNA2, PLXND1, POMT1, PPFIA2, PPP6R2, PRSS27, RAB24, RAB3GAP2, RBM12, RCOR3, RGS5, RIMKLB, SETBP1, SLC25A23, SLC5A5, SLC5A9, SMOC2, SPATA13, SPRY1, SPTBN4, TLE6, TPO, TRAF5, TRIB2, TSHZ2, TSPAN16, VILL, ZNF672, ZNF692
Column: aging-16-205809-s002.xls-Table_S1-Unnamed_1

Genes (134): ABCF2, ACTR3B, ADH5, AK2, ANO5, APTX, ARMC7, ATPAF1, BIRC5, C8orf33, CADM1, CD320, CDC20, CDCA8, CDH2, CDK5RAP2, CDKN2A, CDKN3, CGREF1, CHAC2, CHID1, CIMIP2B, CKMT2, CKS2, CTPS1, DDX23, DPH2, EI24, ENHO, ENTREP1, EPHA6, FAM162A, FKBP11, FOCAD, GANAB, GOSR2, GPER1, H2AC16, H2AC7, H2AZ1, H2BC11, H2BC18, H3C4, H3C8, H4C14, H4C4, HSPA4L, HYOU1, IARS1, IFRD2, IFT25, INTS10, INTU, JPT1, KCNJ3, KCNMA1, KDM1A, KLHL13, KLHL25, KLK14, LPL, LRRC59, LSM7, LSMEM2, LZTS1, MAD2L1, MAK16, METAP1, MLEC, MLLT3, MRPS18C, MRTO4, MT1E, MT1F, MT1H, MT1M, MT1X, MT2A, MTAP, MYORG, NCLN, NDC1, NEURL1B, NOLC1, NSUN4, PBK, PIGF, PLS1, POLE3, POLR1E, PPME1, PRDX2, PRDX4, PRPF3, PRPF38A, PSD3, PSMG1, PTPN3, RCC1, RNF121, RPUSD4, RRP1, SCARB1, SEC61A1, SELENBP1, SGMS2, SH2D4A, SIGMAR1, SLC16A1, SLC35G1, SLC38A12, SLC39A14, SLCO5A1, SMKR1, SNRNP40, SOD1, SPECC1, SPICE1, SRPRA, SRPRB, STOML2, STT3A, TENM1, TIMCC, TIMM13, TIMM8B, TMEM47, TOMM5, TRIT1, UCHL3, VDAC3, WDR4, WDR77, XPO7
Column: aging-16-205809-s003.xls-Table_S2-Supplementary_Table_2_The_differentially_expressed_genes_in_TARGET_data_set

Paper: PMC11131992
